Paper: PMC5685723
Source: Rummagene, which extracts columns of genes from supplementary tables. Genes are given as human symbols even where the study used another organism, and not in the table's order.

Column: oncotarget-08-89958.nxml--Antibody
Caption: respective carboxyl-terminal tail of the different receptors and which have been extensively characterized previously ([**3**)  Antibodies used for immunohistochemical stainingsSST1SST2ASST3SST4SST5CXCR4ETAKi-67CgACD34SDHB
Genes (6): SDHB, SSTR5, CD34, SSTR4, EDNRA, CXCR4
